Gene lists read by software from the paper's tables and supplementary files (Rummagene). Names were converted to human gene symbols, whatever the organism studied; row order is not kept.

Genes (30): ACSS2 ACTN2 AFAP1L1 ALX1 ANGPTL1 ANK1 ANXA6 APOBEC2 ATAT1 ATP2A1 ATP2A2 BEST3 BHMT2 BIN1 C1orf105 CAPN3 CARNS1 CASP9 CD34 CHRND CLEC2B CORO6 CRISPLD2 CRMP1 CYSLTR1 GRK3 MLIP NATD1 RBFOX1 RIIAD1
Column: nihms679698.nxml--Gene
Caption: (Benjamini and Hochberg FDR-corrected at 5%, RPKM > 1) whose fold-differences were above 2 (**Table 2**)  Differential gene expression between LN and OB HSkMCsSTRADBSUGT1P1SYNE1SYPL2TAL2TCAPTCEA3TMEM38ATMEM97TMOD1TMOD4TNFRSF21TNNC1TNNC2TNNT3TPD52L1TPM1TPM2TRDN†TRIM54TTC13TTKTUBA8TUSC3TXLNBVWA5AZFP36L2ZNF280A

Genes (28): CIP2A DBNDD1 DEPTOR DKK1 DLGAP5 DNAJA4 DPYSL4 ENO3 ETV6 FGF13 FGF9 FITM1 GABRR1 GADD45B GATM GPM6B GPR137B HJV HRC ID4 IL20RA ISYNA1 KCNS3 KHDC4 KLHL40 LAD1 MAP6D1 MAPK8
Column: nihms679698.nxml--Gene_1

Genes (29): MRPS26 MYL11 MYL3 MYL5 MYL6B MYOM1 MYOM3 MYOT MYOZ1 NDRG2 NUSAP1 PEG10 PLPP1 POU5F1 PRKAG3 PRKCQ PSORS1C1 PVR RASSF4 RHOJ RNLS RRAGD RYR1 SCN4A SLN SMPX SOHLH2 SRL STAC3
Column: nihms679698.nxml--Gene_2

Genes (27): STRADB SYNE1 SYPL2 TAL2 TCAP TCEA3 TMEM38A TMEM97 TMOD1 TMOD4 TNFRSF21 TNNC1 TNNC2 TNNT3 TPD52L1 TPM1 TPM2 TRDN TRIM54 TTC13 TTK TUBA8 TUSC3 TXLNB VWA5A ZFP36L2 ZNF280A
Column: nihms679698.nxml--Gene_3

Paper: PMC4483165
